Source: Rummagene, which extracts columns of genes from supplementary tables. Genes are given as human symbols even where the study used another organism, and not in the table's order.

Genes (1667): WDR18, SAP18, AGPAT1, FRG1, RSL24D1, RBM12B, AKAP8L, ANP32E, ILK, TMEM201, RAD50, PTPN1, EIF3H, ZC3H15, PPA1, EIF2S3, PSMA4, CAPZA2, H2AX, SYMPK, ACTR2, IPO9, SSR3, RPL30, SNU13, NHERF1, TCF7L2, PSMC6, ELAVL1, PRDX6, UBXN1, KLK14, HMGB3, IGF2BP2, METTL3, STOML2, SOX13, POLR1C, RBMX2, DHX16, MAT2A, SRRM1, NT5E, TCEA1, TUBB, ETFB, VTN, PABPC4, SF3B2, PKMYT1, TRA2A, CTR9, LGALS1, ZC3H4, RPN1, KIF20A, FTO, AFDN, DNAJB12, APOBEC3A, PPFIBP1, SON, POLR2I, CEBPB, SSR1, SMARCA5, TUFM, ACTL6A, NEK7, PSMA5, BYSL, SMARCC1, CAMK2D, PEF1, CCT4, MYL12A, SARNP, SUGP1, MEMO1, AHCTF1, ATP5F1B, TFRC, NCEH1, ACP1, SRSF10, LYSMD4, XRCC5, PKP2, RRP12, RECQL, MPHOSPH10, TMEM119, NOMO3, CHD4, PLEKHG2, PPP1R8, HSP90B1, DAD1, DSTN, TMEM209, PSMA2, KRT27, IL18, HMG20A, CCAR2, PDIA6, PCBD1, SLC5A5, DIDO1, CLINT1, SMNDC1, SF3B3, ABCE1, LANCL2, RXRA, DDX27, CSTF2, MYO1E, EDC3, CAPN1, TBL1XR1, BACH1, CHD8, PSME2, ADNP, DTX2, RAVER1, TNFRSF19, CHMP5, PIP4K2C, ZBTB7A, EMD, DYNC1H1, MAGOH, RRP8, RPS21, HNRNPA0, ACADM, XRN1, ZC3H11A, CORO1B, SDCBP2, SUN1, SQSTM1, EMC1, CCT6A, RRP7A, MCM3AP, PFDN5, DDX54, RAB18, TAF15, HSPA5, ATXN2, RBMS2, HSPD1, S100A16, SDCBP, TWF2, CCT8, XRCC6, PURB, SLC75A1, PHPT1, PPARG, GET3, HGS, SEC23A, CAP1, CIRBP, AIMP2, SIN3A, HDGFL2, MBD3, ARCN1, PDCD11, PAXX, HNRNPR, WDR74, ATRX, ANK3, PSMA7, RBBP6, PDE6D, PDS5A, ACSL3, FAM81B, CEP55, DDX23, LGALS3, CAST, RAB5A, ATP13A1, STAT3, RPS6KA2, PYGB, SF3B6, SNRPC, MSANTD2, IFT25, POGZ, EIF4G2, DCAF13, MPG, UBE2N, PRPF38B, TUBB4B, RBM28, UTP6, SUPT6H, ZNF638, CPSF6, CHMP3, DDX49, CDK13, PRRC2A, PARP4, DDX56, HNRNPH1, PSMB7, TAX1BP3, LIMA1, GNE, CUL4B, PCNA, MDH2, CALR, NOP16, CWC22, DTYMK, PSMB4, JPT1, GATA6, CCDC47, UACA, DPYSL2, SACK1A, ABHD12, IMP3, ARF6, DNTTIP2, SMARCD2, ATP2A2, ARHGAP18, PRPF18, AP2A1, PXN, PTGIS, SUPT5H, ZFP42, UBQLN1, NUP133, KDM3B, KRT15, AHNAK2, GMCL1, TXNRD1, RNH1, SAR1B, APEX1, CCT5, PRPF4, ZC3HC1, KIF1C, PNN, PDHB, POF1B, THOC2, RCN1, EIF2S1, ANLN, FAM50A, ATP2B1, PSMA6, PRP4K, RPRD2, CFL1, WTAP, PRDX1, LMO7, TOP2A, UPF1, SRSF5, NAT8, IQGAP1, ZNF207, YTHDF3, NGDN, EIF1AY, DBN1, BAG5, VIRMA, PPP1R10, HPCAL1, SAR1A, ADAR, FBRS, ATAD2, FSCN1, DHX8, KHSRP, MYL6, MEIOSIN, NSUN5, THOC3, TOR1AIP1, MYO18A, FOXJ3, CARM1, KLF5, CPNE3, SND1, VIL1, CNN2, ESRRA, SACK1B, HEATR1, ABT1, NOP2, EBNA1BP2, PPIH, PRPF38A, NUP35, CTNND1, ZZEF1, OPTN, CSNK2A1, TCP1, GATAD2B, EP300, BLOC1S6, SNRPA1, PNKP, C1orf35, RPL18A, NRM, ADD1, EIF3F, AP1B1, RUVBL2, HSD17B12, C3orf38, TSG101, AUP1, ALDH3A2, EWSR1, POLR2B, DDX46, TPD52L2, UBE2K, MRPL12, HNRNPLL, UGDH, APRT, ANXA11, NSFL1C, NAP1L1, INTS9, RBM19, OASL, GFPT1, CERS2, NCBP1, RRP1, ANKRD28, API5, SPTAN1, TPR, NUP42, LUC7L, GLOD4, WDR12, NAT10, RPS15, GPATCH4, CELSR3, WDR33, CSTF3, DAZAP1, CHMP4B, RALA, PDILT, SIK3, ATP5F1A, NOL6, PSMC3, NOC2L, CKAP4, PSMD9, HKDC1, SRSF6, PHRF1, GPHRA, DNAJA2, DYNLRB2, CGN, BRAT1, PDIA4, IARS1, HDAC1, RSPH9, ITGA6, NDC1, CDC37, ZNF687, TFAP4, MED1, EVPL, SEH1L, TLE3, PFDN6, CSMD1, UBAP2, G6PD, TPT1, HBD, SUGT1, GRIN2C, UBTF, SMC3, POLD1, NUP205, RPF2, C19orf47, APMAP, UBAP2L, RNF113A, RPL10, RPL36, ASL, TUBA1B, POLR2A, PSIP1, ACLY, SRCIN1, WASHC2C, BTF3, EPB41L1, S100A10, PPIL2, EEF2, IRS2, THEM6, PICALM, ARHGEF2, HSP90AB1, UBE2L3, RRBP1, TOMM22, ROCK2, NPEPPS, WDR4, MACF1, PRKCSH, RUVBL1, ERH, UTP15, RBM34, ASPH, BOLA2, PAPSS2, ZC3H14, SKP1, HLA-A, ESRP1, MUC13, CHD1, STXBP2, PPP2CB, NECAP2, FAM120A, TALDO1, CNDP2, PRKDC, CLIP2, ZMYND8, PRDX5, DHX30, DHX9, PDCD6, SLTM, DARS1, LRIG3, SNX8, ABCD3, DPP9, TCOF1, NKRF, RBM27, PLRG1, PPL, PRPF19, FAF2, WBP11, EPPK1, PSMD3, SF3A1, DNAJB6, RPS17, NONO, MTTP, CMPK1, BLVRA, GSTO1, CBR1, DSG3, RBM7, TRRAP, STRAP, SNRNP70, PDIA3, VDAC3, PCGF5, DDB1, UBA1, CTNNB1, GANAB, MTDH, NXF1, NUP37, PARVA, CD2AP, CMAS, MCM6, ITGB1, HDAC2, DIMT1, LXN, HADHB, PMM2, TECR, HHIP, BCCIP, PPIG, UPP1, POLR1A, CALM3, NAMPT, KIF5B, RAB6D, U2AF1, GDI2, AKR1C1, JPT2, DBNL, UNC93B1, PDCD5, CHTF8, NCKAP1, PTPN11, RBM42, GTF2B, PDLIM1, RUNX1, PCYT1A, MBNL1, TKT, FLG2, ABHD14B, SOX9, DYNLL1, CREBBP, CPSF4, NUP98, CAPN2, SAFB, NOC3L, UTP14A, AATF, GLRX3, PEBP1, IK, SLC25A5, DDOST, DNAJC8, H1-0, CCDC86, TRMT112, KIF22, CYP2S1, NACC1, PAK1IP1, RBM45, COPA, FABP5, KPNA2, HCFC1, RANBP1, RPS29, FXR1, CACYBP, ALDH3A1, HNF4G, SRSF4, GCN1, IMMT, RIN1, EXOSC1, HMCES, XRCC4, RPA1, PSMD10, POR, GTF3C1, H2AC20, METAP1, SCAF4, AHDC1, PCBP1, RPLP1, MPRIP, UTP25, SRSF9, AKR1C3, PCYOX1, GPD2, RBM25, ITGB4, IPO5, FARSB, HIF1A, SEPTIN8, FASN, PAK2, SFN, SUPT16H, NLE1, EMC2, SP140L, OGT, BCLAF1, KIAA1217, ARRB1, HACD3, MRE11, TMEM33, SMCHD1, ADSS2, CKMT1A, RHBDD1, PPWD1, TFAP2A, H1-10, SULT1A4, CSNK1A1, PELP1, POM121C, CDIPT, TRIP12, PITPNB, FUBP3, MSN, CAPG, RNPEP, PHB1, RPN2, MLF2, GPATCH8, SART1, GTF2I, WDR3, RBMX, CSDE1, RPL5, VRK2, MAU2, SMC2, NOP58, RPF1, HNF4A, ATN1, BUD13, RPL10A, PLEK2, RAB21, ILF3, NLN, EPCAM, ARL6IP5, TPM4, NCOA5, FEN1, RARS1, MYDGF, VPS35, TJP2, MYO1F, CDC5L, SHMT2, TLK1, RPL35, ARF4, PGD, IMP4, SMPD4, PHIP, EIF3B, RAI14, POLDIP3, SLC2A1, AQR, NOL7, STAU1, EXOSC10, DLAT, SMS, SEC24C, SF3A2, CLASP2, SEPTIN7, SENP3, RSU1, DDX42, OLA1, VAPA, CDK1, NACA, CCT3, STEEP1, SAFB2, KTN1, ALYREF, FTSJ3, SENP1, VGLL4, CAPNS1, TPX2, SEPTIN10, ARL6IP4, SORD, NOLC1, RPS27, MYCBP, LMNB2, INPP5D, ALOX5, TOMM40, GTF2E1, DHX15, FKBP1A, TOE1, PIN4, STAG2, TRIM21, EIF3L, NUP50, UBE3D, EDF1, FLII, SUPT4H1, RHOA, PSMD14, MTPN, NUP93, RTCA, NOP56, STT3A, RANGAP1, AVEN, ARF3, TCERG1, TWF1, ANXA7, MCM2, PFKP, APOB, EFHD2, NAP1L4, PHF14, MCM7, TBL3, SNRPD3, ZMIZ2, EIF3C, TLN1, CLCNKA, ETV6, C1orf116, HSD17B11, SSRP1, ARID1B, RBM5, BAG2, SF1, WDR36, ABCG2, MISP, CDV3, NMD3, CCT7, HNRNPUL2, EPB41L2, ERLIN1, BABAM2, STAM2, NUP188, PHB2, ALKBH5, SF3A3, XRN2, GRB2, WDR5, CSNK1D, ECH1, RDH11, BAIAP2, PPP1R12A, MAK16, TES, PRPF40A, SBDS, TNPO1, CAPN15, ACOT7, MTHFD1, CDC42BPB, HNRNPDL, PCBP2, TFCP2, DNAJC9, FIGLA, FDFT1, PDLIM2, RPL35A, AKR7L, SNRNP27, BANF1, CCDC6, ORC2, CD2BP2, ZNF326, TOP2B, CCT2, GPI, ITPK1, VCP, LAD1, BEND3, U2SURP, EIF3A, NOL11, TEX10, TRHDE, PSMD12, RBM14, SMU1, RAD23A, RAB5B, GLYR1, SUGP2, WDR75, SREK1, GPKOW, UTP4, PRPF6, EIF5A, DDX24, PSMB6, PSPC1, PABPC1, POLR1E, ATP5MF, HPRT1, NIP7, DNAJA1, TUBA4A, PQBP1, PDXK, NR1D1, CFAP20, PES1, CBX3, MSI2, EXOSC2, YWHAQ, SUN2, VCL, NCBP3, FOXO1, PAFAH1B2, CMBL, USP39, DDX6, RNF20, RPRD1B, BUB3, PYGM, MBOAT7, MYH14, GTF3C3, RTCB, BUD23, PRSS16, GSR, ARPC4, GAR1, HADHA, PLK1, NOC4L, BET1, BMS1, NOP14, SMARCC2, POLR2H, PGAM5, RAD21, DDX3X, TSLIG3B, CTNNA1, RSRC2, BRIX1, YEATS2, AS3MT, EHMT2, G3BP1, IRF2BP2, PRMT1, SGPL1, PSMC1, WAC, RBMS1, CSTF1, NFRKB, TP53BP1, SEPTIN9, NT5C3A, XIAP, TRAP1, RBM8A, ANXA5, SUMO2, BRD3, TMOD3, TOLLIP, MAP2K3, DSG2, ADAMTS4, KRT78, GRSF1, EHD4, PPME1, SMAD1, IGF2BP3, SRC, GTF3C4, SRRT, NDE1, CAPZA1, SF3B4, ARPC2, BBS10, OTUB1, AIMP1, PPIL4, MRPL15, NUDCD1, MEF2D, ACIN1, RCC1, HMGB1, RBM3, RAB5C, ANXA1, ACTN4, CPSF3, WRNIP1, NUP43, THUMPD1, NUP210, WDR70, DNPEP, GGA1, PATL1, PSMB3, MLEC, SSU72, DNM1L, AP3D1, RABL3, RCL1, GART, GPRC5A, NIFK, TASOR, HDLBP, COX7A2, CEBPZ, SART3, IFI16, RALY, FKBP8, SNRPF, GRK3, PON2, XPO1, GBE1, CSPP1, CCDC137, RERE, EDC4, FERMT1, GATA4, AP2M1, FA2H, SNIP1, SRSF8, PPHLN1, CZIB, SNRNP200, SLIRP, RBM47, UHRF1, ADH5, ZNF148, UTP18, SNW1, PLCE1, SFSWAP, SERPINB1, HARS1, RBM4, CCDC88A, CHEK2, CBX5, KPNB1, DSC2, ARPC5, NAALAD2, LSM14A, LBR, AADAC, TRIM49B, CSE1L, SLC25A6, TP53I11, USO1, ZC3H18, EGFR, AGPAT2, VPS26A, MIDEAS, PTPA, TIAL1, MCU, EIF5B, PGAM2, GRHPR, MAD1L1, SF3B1, RANBP2, MYO15A, GOLGB1, PBX1, PSME1, TMED10, WDR82, SAP30BP, CDC73, LAS1L, CRKL, HMOX2, TACC2, PTPN23, YTHDC1, SNRPA, USP7, PRR14, CYB5B, ETHE1, ETF1, DDX1, BOP1, SACK1H, SAE1, SEC23IP, TUT4, NUP153, MUC17, AGR2, CCNK, STAMBPL1, TBCA, LENG8, WDR43, ZNF367, BZW2, KDM1A, DNM2, MCM5, PSMD2, SMC1A, CREB1, EXOSC5, TRIM28, EPS8L2, ARHGAP12, ALDH18A1, TMPO, ZFR, PUF60, LPCAT4, DDX18, GNB1, ADD3, RTF2, NOP9, ERC1, NUP88, BOD1L1, SRPK1, EHD1, MYO1C, ALDH16A1, NCOR1, RPS28, PUM1, PSME3IP1, RBM12, THBS1, NUDT16, TARS1, CCNL1, THRAP3, RAB1B, NUP107, KPNA4, RPL23, KIF2A, JUNB, ATIC, DCD, WDHD1, PRKAA1, GSN, SERPINB6, CPNE1, FBN1, RPS6KA4, SEC63, EIF4ENIF1, DYRK1A, ATP6V1A, RRP1B, BROX, LMNB1, EIF3I, KRT7, ZNF609, NLRP14, FOXA1, KRIT1, ESD, PPIL3, MED16, KRT17, ZCCHC8, CNOT1, ZYX, PIGK, SEC31A, IGBP1, TJP1, SERPINB5, SYNE1, UTP3, PPP2R2A, N4BP2, NFATC2IP, SEC23B, SPTBN1, MCTS1, P4HB, NUP155, ZNF281, TMT1B, COMT, COIL, POLR1G, TRIM33, BCAP31, PPP1CB, MDH1, OSBPL3, PRCC, CPSF1, PKP3, SEC24A, RBM39, BPNT1, EIF2S2, SULT1A1, MGST3, LSM12, ZFAND1, TBC1D10B, CTNNBL1, ITPA, HSPA4, SLK, CORO1C, DPY19L1, RPSA, PGRMC1, PWP2, SYNCRIP, PITX3, COPG1, RAB11A, CANX, PLEKHA6, UGGT1, RBBP7, KIF23, PRPF8, TCF20, OSTF1, NR2F2, RBPMS, DNM1, MAPRE1, IGF2BP1, RPS19BP1, RBM17, NIPBL, TMEM214, CFAP44, PPP1CA, PGPEP1, LTA4H, RPL7L1, PNP, PDCD4, MARF1, FKBP11, HTT, EIF2AK2, GMPS, GFUS, UTP20, GNL2, RPS10, NOL4L, SPCS2, NOM1, PSME3, CHERP, TANK, SKIC8, PIGU, SEC22B, POP7, EFS, SCRIB, IMPDH2, CARHSP1, DDX52, RBM10, ZHX2, DCTN2, ITPRID2, UQCRC1, RPL13A, LYAR, CDC40, IWS1, SPATS2L, NUFIP2, PABPN1, SPOUT1, OGDH, DCAF1, XPOT, UGT1A9, MSH2, MTA2, CLIC1, SEC13, LRPPRC, DCP1B, NUP58, MNAT1, NOL10, RAB1A, RBBP5, ISY1, TNPO3, SRRM2, RAB7A, KIF4A, BCAS2, IDH1, PPAN, RNMT, HAT1, CDKN2AIP, CDC42, PYCARD, CWC27, RNF2, GLE1, RAI1, PDCD6IP, GNL3, CCNT1, ANP32B, COPB2, ARID1A, SP1, DKC1, EIF4H, RIF1, MATR3, PAICS, CCAR1, CLTC, DYNC1I2, DDX47, AP1M1, PRPF31, DDX39B, ZFY, COTL1, NUBP2, KPNA5, COX5A, HSD17B4, EXOSC7, PSMD5, ARL6IP6, PYM1, CPSF2, MT-CO2, HYOU1, RACGAP1, SNRNP40, URB1, TPI1, SRPRA, TBL2, PFDN4, RBM22, TK1, ESYT1, DLD, U2AF2, LUC7L3, YWHAH, CTBP1, EIF4A3, TMEM230, ATP5F1C, PDLIM5, CETN2, G3BP2, PDLIM7, RAB14, ARFGAP2, SRSF11, TAX1BP1, NFIC, NOL3, YWHAB, DUSP23, PDS5B, DCAF7, ERLIN2, KRI1, NR2F6, LSM14B, PIAS2, SLC25A3, SEC16A, TXN, SACM1L, VASP, EXOSC9, C11orf98, MRTO4, XPO5, NUP62, ANAPC7, BCL9L, RAB2A, NUDT21, GRWD1, ITPR3, RCC2, ARHGAP1, RBFOX2, PTBP3, CELF1, TMEM109, STAT1, SERPINH1, NUMA1, PRPF3, PLS1, MYBBP1A, RPA2, ILF2, LEMD2, STT3B, EIF4B, TXNDC17, AIP, RPS24, PCM1, GAK, NCOA3, RAB13, LIG3, MIB1, DPY30, BHLHE40, HNRNPH2, SMC4, LSM3, DRG1, NUP214, KRR1, EIF3E, SPTLC1, DCP1A, MIA3, CHTOP, ELF3, RPL12, EMG1, CAND1, RNPS1, GTPBP4, SRP9, RRP15, STIP1, MGST1, CYB5R3, RNF40, DFFA, LAMTOR1, DPF2, CALML5, ACTN1, AKAP8, POLR2D, CACTIN, PA2G4, CRNKL1, DNMT1, PLCB3, DHX38, NQO1, LARS1, NCOR2, FXR2, EPS8, PARN, MTAP, HSPA9, OAS1, JUND, JMJD1C, CCM2, RHEB, CAPZB, RRP9, NUP54, TRIM25, SRPRB, VAV2, CLK2, YLPM1, EPHA2, FAM3C, TFIP11, RAB6A, MAT2B, LUC7L2, CFAP157, SH3BGRL3, SMARCE1, SNRPB, DNAJB1, SERBP1, AK2, ATP6V1E1, NAPG, RPS20, WDR1, PUM2, TBCB, SNRPE, RSL1D1, NELFA, SLC4A1AP, ATP1A1, PCF11, SUB1, UNC45A, USP15, PLS3, DDX10, GSTP1, PLIN3, CTTN, EIF4G1, LRWD1, PREPL, WDR46, EXOSC6, MBD2, HP1BP3, CAD, MCM3, GTF2F1, MOGS, MRPL49, POP1, NAB1, NASP, DNTTIP1, ZC3HAV1, MKI67, PKP4, GNAT1, DHRS9, KRT80, POLR2C, RPA3, MCM4, SPTLC2, ZFP91, ENY2, UGP2, RCOR1, PREB, PUM3, HSPH1, RRS1, DDX50, CAPRIN1, PML, PFDN2, SPR, CHMP2B, HDGF, RPL38, BAZ1B, VPS4A, RAE1, MTREX, LSM2, RBM6, EEF1B2, CUX1, PIN1, ECHS1, TJP3, MIA2, NES, CTBP2, TBK1, FIP1L1, PRDX3, RPP30, LMAN2, TMCO1, DCP2, NSUN2, EIF3D, IRF2BP1, DDX41, RIPK1, ARHGDIA, EML4, HMGB2, USP10, PSMA3, AAAS, SET, NOSIP, TCF12, AHCY, ENG, RRAS2, YAP1, AP2B1, MSH6, PPIL1, CSRP1, PDZD11, VARS1, CPSF7, BLZF1, CWF19L1, SSR4, COPB1, HELLS, PTPN12, COX6C, AMOTL2, CEP112, SH3GLB1, DIS3, PKN2, GIGYF2, PDCD10, HNRNPUL1, CKAP5, ATXN2L, ACSL5, APLP2, HSPA1B, NTPCR, EPS8L3, CDK11A, CLNS1A, COPZ1, RBM15, EFTUD2, NHP2, CDH17, ANXA3, SCFD1, YWHAG, UBQLN2, MAPK1, USP4, PHF6, EIF4A1, PAF1, DIAPH1, ALDH1A3, POLD2, PLEKHA1, SMARCA4, IPO7, INPP1, SLC25A13, SSB, YWHAE, SNRPD1, HOXC12, TRA2B, PPP2R1A, SMAD3, PARP1, NUP85, LEMD3, TSR1, RPLP2, LRRC59, CALB2, RTRAF, TMX1, CTDNEP1, PAFAH1B3, MECP2, ERP29, EIF6, TNFRSF21, MDC1, PPIB, NUP160, FBP1, DGKA, FMR1, LASP1
Column: 41588_2025_2389_MOESM2_ESM.xlsx-GATA6_RIME-_AsPC-1-Gene_Symbol

Genes (1128): REP15, RASSF6, EPAS1, SIM1, NHS, SLC40A1, NEUROD1, NT5E, OXR1, SASH1, TIAM2, PCDHGC5, SERINC5, ATOH8, RAD51B, ZNF665, TNFRSF11B, TIMCC, LRFN5, BCL2L15, EEIG2, C2orf76, DOCK2, TSPAN3, AP1M1, ADGRL2, CDCA2, MYO1B, RIMBP2, MOSMO, SGIP1, FUT8, MYH9, KLHL40, ELAPOR2, JAML, QPCT, DIP2B, RBMS1, GOPC, UBE2V1, PPP2R5E, ABHD17C, ALPP, RMI1, CYP2C19, APPL2, PKN2, TRAPPC13, UBR5, RNF217, TENT5C, EFNB1, FSTL4, GDE1, CEACAM1, PNN, SH3BP4, BHLHE40, ZNF644, SPMIP10, FHIP1A, ROBO2, CTNNB1, CYB5B, RPL27, GRAMD2B, SSR1, GADD45A, CLXN, PLEKHA7, TOX3, PRELID2, FKBP1A, SLC16A12, GRIN2A, ENPP2, ITSN1, E4F1, BMERB1, SOWAHA, RAD51AP2, SPRR1A, TSLP, DOCK7, SHB, NDRG1, MTHFD2L, NDST1, IRX1, DUSP1, F2RL1, OTOL1, NABP1, TMEM154, NINJ2, TMEM143, METTL18, RHPN2, NIPBL, MME, CHM, DEPDC1B, KCNQ5, GAB2, CDR2, PAX9, HPGD, PPARG, PROSER2, ZNF574, SLC8A3, RANBP3L, PAWR, ITIH6, DAAM1, NOG, HOXA1, XCR1, KPNA7, SPATS2L, RNASE6, PMEPA1, LPP, CLK4, MYO6, PLEKHA6, ELL2, CDCA7, KIAA2012, TERF2, MKKS, CEMIP, XPO1, RPA3, DNAH5, PRSS48, RNASE3, AHR, GUCD1, RGS8, AFF3, MAL2, ABCA13, MPZL1, TRIB1, PSMD1, TNFSF15, TNFSF8, AGTR2, TCIM, ABCB11, ZNF717, IL15, BNC2, VEGFA, NT5C3A, CNGA3, CDKN3, MBNL2, SCAP, MEP1A, VAV2, PIK3R3, CYP39A1, GALNT5, SPMIP3, CDKAL1, EDN3, BHLHE41, NFIB, ZNF217, SLC45A4, POMC, PPP1CB, FUT4, HMCN1, SKAP2, FAM9A, KRTAP3-1, ARL4A, H2AP, RBM20, BMP4, ERRFI1, HNRNPD, YIPF4, UMODL1, COX16, SPAG16, LRRN1, C2CD2, FOXQ1, SLC7A11, S100A2, OLA1, RFPL4B, SP3, DDX24, PAQR8, TMEM63A, GUCA1B, MED15, SYT13, SP100, ETS1, GLG1, TMIGD1, SNTB1, OVCH1, RND3, CDK13, SERPINB3, MNAT1, FBXO42, TRPC7, DAPL1, MITF, ASIC4, AOAH, SLC20A2, LSM4, PM20D2, DST, WDR25, AGR3, ITGA2, SPTSSA, TGFB3, USP25, ASPRV1, FOXI3, PIK3R1, TP63, RCN1, CYP27C1, SYF2, SPTBN1, COL6A3, SPAG17, PMM1, ADORA2A, ATP9A, DDX18, TMTC1, TNPO1, JMJD1C, RNF182, ZNHIT6, IPMK, C1orf105, VIL1, CNGA2, TTF2, SLC35F2, TGFBR2, GCNT3, EDEM3, HDHD3, MAP6, RUNX1, SLC22A16, TAB3, ASPG, LIPH, ITGA9, AOX1, C5orf46, TMEM131, RICTOR, CDK5RAP1, TIMP3, RB1CC1, ARSJ, ABCD3, NCAM1, ANGPTL2, RUNX2, PTPRO, TNFRSF21, PPP1R37, NFATC4, AGTR1, P2RY4, BZW1, PPP2CA, VSTM2A, WNT3, AREG, FCHO2, LRP5, CTBS, TSPAN17, ABHD2, SPARCL1, PRKACB, SMIM10L2A, JAK1, SAV1, EDAR, PHACTR1, UBTD2, DCAF17, MBNL1, FAM53C, FAT1, DKK3, ABTB2, MAN2A1, NTN4, RAI14, ZBTB48, RBFOX1, COL21A1, CYP2B6, SOCS5, DAB2, RPRM, CAPN2, ENTREP1, VAV1, CLIP4, KDR, C6orf118, C10orf90, JADE2, LRRIQ3, TERF2IP, PRKCE, CLPB, RASD2, GAS2, TOX2, MMP12, NDUFAF2, HOPX, EGFLAM, MAP1LC3B2, XIAP, C1orf94, DERL1, PDE4D, SERPINB11, TFPI, PAPPA, PKDCC, CYP24A1, HLA-DMB, FOXP1, PKP2, PLPP6, TIMM9, MYBPC1, GOLGA4, NPNT, MXRA5, ANG, KLHL38, FOXB1, SNX14, UBQLN2, TOX, DHRS3, CEACAM6, PDE6C, PLB1, SINHCAF, FAM47E-STBD1, RAB3GAP1, TTLL11, MSX2, BDNF, DYNLT3, BCAR3, SMIM3, MAP1B, DEPDC1, AKR1C4, TTN, SOWAHC, RPS6KA6, SNTG1, CTXN3, CCNH, USP9X, LDHAL6B, PLEKHH2, CHRAC1, DENND3, INPP5A, GRIN2B, OR4E2, CARTPT, PPP1R3B, LBH, DNAJC22, TOM1L2, CTNND1, PPP2CB, AXL, KLRC2, NHSL1, SLC30A10, DOCK10, MYL10, BPIFA2, WDR70, IRF4, HSPA4, IL7R, ITPRID1, SH3GLB1, SPIN4, TNFSF10, SCRN1, CAPN8, RIPOR3, RPUSD4, AGAP1, TBX3, CAP2, TNFAIP8, PRKAA1, PKD2L2, PDLIM5, KIAA1217, NEDD9, TAT, EDA2R, SNRK, ZNF860, INSIG2, EFR3B, AWAT1, PRPS2, ZNF91, G2E3, KCNK10, KRR1, PLCH1, NRP2, PLD1, ASAP1, CCDC71L, FAM184A, PRSS23, ANK3, A4GALT, SPTB, CNKSR3, SYTL2, PRDM1, SNRPC, ATXN7L1, BTF3, ZFP62, ZNF440, SH3PXD2B, VTI1A, SSR3, CEPT1, SAMD9L, SH3KBP1, PCDH1, RIPK4, RPE65, EPHA3, TAX1BP1, POLR2M, TRAPPC2, BASP1, VANGL1, IQSEC2, CAPZA2, METTL5, ETS2, FGD4, COA1, ARRDC3, MGAT5, SPOPL, INF2, C1orf87, USP33, ERCC4, CDCA8, MAPK13, STAT1, ESX1, STK17A, ARRDC2, ZHX2, ITGA6, TUSC3, FGF10, TSPAN15, GALM, SEMA3C, ATAD2B, ARHGAP25, SH3RF2, RSBN1L, SMAD5, MCCC2, ITPR3, SRC, DNAAF11, GIGYF2, FAM9C, RHOB, HECTD1, PPDPF, SLC22A2, TMC1, ARHGAP35, ADRA1D, PLEKHG3, SEC23A, ACKR2, CERK, CLPX, HS3ST1, CELA3A, PLAC8L1, CSGALNACT2, ALDH8A1, C5orf58, GATA3, CHN2, THADA, ALG14, STEAP1, LPAR3, FBXO32, ZBTB2, ITPRID2, DTNB, CAPS2, CYP2D7, DCP2, SPINK1, LACTB2, IL1RAPL2, PTEN, VAV3, TXNRD1, CRTC3, GAP43, AQP3, PLEKHM3, PPP1R1C, KCNK5, CARMIL1, FZD5, LY6H, ASB4, EPDR1, FGF1, KCNS2, BEX4, BCAS1, ANKRD46, EFR3A, SIAH1, AKIRIN1, EPB41L4B, CLCA4, TENM2, AHCYL1, SPINK2, VRK2, GDF6, SERBP1, GBX2, CCDC112, CLDN2, GLRA2, KIF5B, GTF2A1, CNOT11, JARID2, ST3GAL1, GPD1L, SERPINE2, MT1X, RTN4, PRDM2, ARHGAP29, PTHLH, SPINK5, TLR10, MICAL2, BFAR, VDAC1, RYBP, ZMIZ1, WDR75, TNS3, ASXL2, SCNN1A, IRGC, DMRT2, ACAA1, IPO8, MDH2, GJC1, TNFRSF13B, DMD, PSRC1, SIPA1L3, NFASC, STK38L, MYLIP, GPR150, NTRK2, SLC4A10, BCL6, CRABP2, NPY, ANKRA2, FAM135B, TCEAL1, CTDSP2, AMIGO2, SLCO4C1, TTLL5, LGMN, PRKX, PSG11, WWC1, CAPN13, MAP2K5, CCDC91, VTCN1, IER5, TRIB2, ETV4, CDK6, KDM3A, CD36, ARSI, ABHD10, CHD1, MOSPD1, FHAD1, ZXDB, APP, RNF141, SMPDL3A, PHTF1, PIGU, ALPG, PLA2G2F, WFDC10A, ACVR2A, ADGRF3, BACH2, RAPH1, GDPD4, NDUFB3, IQGAP2, IPCEF1, ZNF703, DYNAP, HLCS, RHOC, DPP4, SEC63, NSMCE2, EFEMP1, FOXN1, ST6GALNAC5, F3, ASB1, DSP, TENM4, DAP, UFM1, HGD, GALC, MYOZ2, CDKL1, HOMER1, VEGFC, CPNE4, EVA1C, ACVR1, DLG1, DLC1, MGST2, MCM3, SMCO2, KCNF1, STAG2, FAM124B, MTX2, NPSR1, CLDN12, MUC13, SATB2, HNRNPA3, FAR2, SHROOM2, HAS2, TCP11, SORCS1, CYYR1, PRKCQ, SAMD13, CRACR2A, SYCP2, CLDN1, ZSWIM5, TGFBI, ZFHX3, ALKBH8, KIZ, SLC27A2, NCEH1, SNAI1, H1-0, CD28, LRMDA, SHLD1, SSX4B, SPDL1, CCNG2, HDAC8, GCNT4, CPA2, PPP2R2A, GSDMC, SEMA3A, H3-5, COPS8, KRT75, MFSD11, MATCAP2, ARHGAP24, KCNQ3, GRXCR2, DCLK2, B4GALNT3, SLC44A5, FAF2, GLI2, CLASP2, QSOX1, EPGN, BCL2L14, CEP126, TIFAB, RAP2B, GABRE, MECOM, SMAD3, MCC, FRK, SNRPF, TGFBR3, CADPS, ADD3, ADRB1, SNX7, FAM13A, BTBD9, ZFP36L2, UACA, COLEC10, RAD54B, ADCY8, MAGI3, EDDM3B, ZFP36L1, RCOR1, GPX3, SLC3A1, GTF3A, CPLANE1, ACTRT1, KLF6, SLC16A4, NMBR, UPB1, DYNC2LI1, SDK1, SMAD6, RAMP1, BEGAIN, ANKRD55, FAM50B, NBEAL1, COQ2, SALL1, CLDN14, CCDC90B, CUEDC1, MEI4, NKD1, CRIM1, CDKN2B, ADGRF5, MERTK, SOX30, PPFIBP1, GADD45B, TMSB10, PPP6R2, TMPRSS2, HNMT, RELL1, SERPINA3, FABP7, MYO3B, RPS6KA3, CYRIB, KIAA1210, PRELID3B, SNX29, EML6, DIPK1A, APOLD1, SLC2A2, TYW5, MCCC1, TMEM127, HINT1, SLC4A3, BCL11B, ANKS1A, TBC1D8, SPINK14, DCLK1, RARB, TEX101, IWS1, PCNX1, P2RY1, PSG2, EIF4EBP1, CD2AP, SAT1, NEURL3, XPNPEP2, RRAS2, PDE9A, LRATD2, MED18, PRSS3, TOR1B, OCLN, CHD9, IL1B, CARD18, STK39, PRNP, GRPR, CNKSR2, RFLNA, EDN1, GNA14, CHIC1, GLS, SLC25A24, CDC50A, HAVCR1, ATP7A, CDH18, CDC42EP3, BDP1, MPP1, SYNPO, DRD1, PHAF1, CDCA7L, CDH4, CARHSP1, UBE2U, FER1L6, GRB10, BARX2, XTBD1, CD55, PGM1, TPD52L1, USP24, PTPRR, FAT2, NUDCD1, RIN2, EPHA4, FRRS1, DLK1, CCL20, FNDC3B, CCNYL1, BPHL, FAM204A, RSRC1, SUSD6, HIF1A, CATSPERB, SLC26A5, ORC2, CHAF1B, PNMA1, CUL3, CTH, GLIS3, PDE4B, KCNS3, ARID5B, TLE3, FHL2, SPHKAP, OSBPL3, PPP2R5C, MYO10, MREG, GSPT2, MAF, ANXA3, AFF1, TRPS1, XRCC4, GPBP1, NGF, BCL10, RBM47, MSRB3, MTERF1, ARRB1, SSTR4, GPD2, UBR3, KLHL42, ZNF608, TCTN3, TMEM244, FTO, SLC39A10, CLDN20, LIMS1, GTF2I, GBP1, PEX26, MYEOV, VSIG1, HS3ST3A1, LYPLAL1, NTMT2, DUSP5, RNF128, MUC15, MCFD2, ITGB1, CCN2, GRPEL2, ASCC3, AMN1, TMED9, CAST, BAMBI, TBC1D1, ARSB, PKIB, FANCL, SIX4, NUBPL, FRMPD4, MID2, SCG2, VSNL1, SNX13, RESF1, CHSY3, HAPLN1, ASB13, TDRD7, NRBF2, DCAF4L2, TANK, CCN1, NAA25, IRAK1BP1, ODF2L, CADM1, ACKR3, MCHR2, MRPS10, SRD5A3, TMEM45B, CYP11B1, EFNA5, PPP2R2B, GPC4, JMY, KCNH5, B3GALT1, SOCS2, AADACL4, ROR1, SPRED1, ELF3, RHOH, MTHFD1L, SESN3, MAML3, NRIP1, TIAM1, WDR11, CMTM8, CBY3, AKAP6, SCOC, SACK1B, ETV1, SYBU, GHSR, UPP2, MMP16, OSR1, MAP3K13, HRH1, RHBDL2, C9, DDAH1, FUNDC2, TBX15, ABI3BP, MESD, MAP4K5, C11orf87, ZC4H2, PJA1, MB21D2, HIVEP3, TSHZ2, CNR2, DAD1, NPBWR1, AXIN2, GBP3, PELO, CASK, LRCH3, DDX1, MIPOL1, TMEM165, LHFPL2, LGALS9, ZNF431, PCDHAC2, IER3, KSR2, TWIST2, CPA1, SPP2, LPCAT1, S1PR1, SPRY1, ARL4C, AP4S1, ATG14, DDX47, FST, NTF3, HEXB, FAT3, IBTK, RAB22A, ITPR2, HNF1A, TRAK1, FIGN, UGP2, ITCH, TMEM161B, YAE1, KLF4, ADRA1B, NCKAP5, TBL1X, CCN4, PIK3AP1, UBE2NL, HK2, FAM169A, TLE1, HPCAL1, MTNR1B, STK32A, ARHGEF28, SSPN, PTPRZ1, ANKH, PER2, CRTAM, TMEM233, SLC2A9, PYDC2, MACF1, COX8C, PALM2AKAP2, IL20RA, PRMT2, TSPAN8, EMB, SH2B2, CRADD, TMEM17, SLC41A2, ATF7IP, CDH17, PTGFRN, FEM1C, SSBP2, CACHD1, AP1S3, AGO2, EHBP1, SPRED2, HEPH, MTUS1, ABCA4, PTPN14, GAPVD1, SLC7A14
Column: 41588_2025_2389_MOESM2_ESM.xlsx-2133_sites_gene_annotation-Gene_Name

Paper: PMC12695649
